Paper: PMC8558379
Source: Rummagene, which extracts columns of genes from supplementary tables. Genes are given as human symbols even where the study used another organism, and not in the table's order.

Column: fpsyt-12-753909.nxml--Unnamed_0
Caption: SNP. The allele frequencies and genotype frequencies of each gene polymorphism are listed in **Table 2**  Allele and genotype frequency of the SNPsBIN1RIN3PICALMSPI1TMP21MTHFRTMEM106BMC1RCENPOPVRL2STARD6APOEKLBZRAP1-AS1PFDN1/HBEGF
Genes (13): PICALM MTHFR TMED10 APOE MC1R SPI1 STARD6 CENPO TMEM106B NECTIN2 KL RIN3 BIN1
